Paper: PMC7818227
Gene lists read by software from the paper's tables and supplementary files (Rummagene). Names were converted to human gene symbols, whatever the organism studied; row order is not kept.

Column: ac0c03134_si_004.xlsx-Unique_to_materials_Summary-Unnamed_0
Caption: ac0c03134_si_004.xlsx
Genes (8): IGFBP3, APOA4, LBP, APOC2, PPBP, SCN2A, ITIH1, KNG1
